Gene lists read by software from the paper's tables and supplementary files (Rummagene). Names were converted to human gene symbols, whatever the organism studied; row order is not kept.

Genes (5): CD68, IL10, IL6, MRC1, MUC2
Column: v1.xml-Table_1-Target_Antigen

Paper: PMC13701837
